Paper: PMC12290216 (part 1 of 2)
Source: Rummagene, which extracts columns of genes from supplementary tables. Genes are given as human symbols even where the study used another organism, and not in the table's order.

Column: APJCP-26-1781-s001.xlsx-TableS1-Unnamed_3
Genes (1235): FAM219B, SPTAN1, POLR2G, UBE2J1, GNG5, SYVN1, MFN2, SMDT1, RBMX, FAN1, PDCD6IP, NREP, PRKRA, ABHD14A, RPL17-C18orf32, COA8, RPRD1A, FAIM, HSPD1, DDB2, NOB1, DARS1, RNASEH2A, APP, AP1B1, ALDOA, RPAIN, RAD51C, PHF1, TTC8, RUNDC3A, RNASET2, CCNG1, AGTPBP1, CLNS1A, MPRIP, MZT2B, PHB2, MAT2A, RUVBL2, CYC1, YPEL5, STOML2, BIN1, SNURF, HSP90AB1, MRPL9, TPGS2, PLSCR1, RUSC1, HMGB1, RTN1, SF3B1, ARPC4, ENY2, PSMG4, KHDRBS1, SELENOH, AKAP8L, CNN3, NDUFS8, SQSTM1, RBM14-RBM4, ERGIC3, TCOF1, DDX1, APLP2, KIAA1614, CDHR1, HEXA, MCM5, GSTO1, NRBP1, EPB41, TMPO, CLASRP, ARPC3, NXF1, DHPS, SF3A3, CST3, STUB1, SLC25A6, INTS3, DYNLL2, OTUB1, XRCC6, CUEDC2, PITPNM1, BANF1, RDH11, PAFAH1B3, ACP1, PET100, NEDD8-MDP1, SRP9, UQCRQ, TPT1, HAUS4, LUC7L, CD46, NFYA, SUGP2, RPS6KB2, EIF3F, IWS1, ATP6V0B, PARP6, RGL2, MPC2, STAG2, PSMA4, TMEM106C, ANP32E, DDX39B, CDK4, MRS2, PSMD2, NUCLEOLIN, SUMO2, AHSA1, VDAC2, SAT1, KAT5, RPL37A, DNM1, CISD2, HSPA5, FAU, NDUFS7, SUPT7L, RPL27A, ACO2, RAD23B, CYCS, ARK2C, AHI1, DMTF1, KANK1, FLNA, PAIP1, CHID1, ALKBH3, MTHFD2, SSR2, GPX3, SF3B3, IDH3B, HSPB1, TRMT2A, NTPCR, CHD2, DELE1, NCOR2, ERO1A, TXNL1, SRSF6, NDUFA12, CCT8, PPA1, SRSF7, NONO, ATP6V1H, ZNF714, RGS3, HSP90AA1, RAB6A, GGCT, RPL21, METTL3, CBX1, SLC25A5, COPB2, DRG1, LSM14B, GAPDH, RHOT1, G3BP1, CPNE1, NDUFS1, RANBP9, EYA2, ABHD12, FNTA, ABCC5, COMMD9, RPL27, NDUFC1, SRSF2, RPS28, CLK1, SRSF3, MRPS33, THYN1, GARS1, SNRPE, BRK1, RPS3, PSMA6, FLOT2, EIF4A2, PDIA3, PSME3IP1, NUP214, STK24, RMDN1, GPI, HNRNPH1, OSGEPL1, YIPF3, SEPTIN4, RBP1, SP3, PSMA2, TMEM98, GABARAP, HINT1, SLC1A4, AACS, STRBP, NRDC, NSA2, UBXN6, COPS3, NDUFS3, WDR45, UNC13B, NIF3L1, LDHA, GNB1, COASY, FTH1, CACYBP, UQCC5, PTMA, NOL7, NIFK, CHMP3, EZH2, PFDN6, HNRNPA3, PRP4K, EXOSC9, DDX5, ITM2C, FBXW2, ZNF76, MAGOHB, CLK3, SHMT2, DNAJC8, PHF14, USF2, PMPCB, RAF1, MARK3, FAM193B, PLEKHB1, ILF2, LAS1L, MSH6, VEGFB, SRSF1, HNRNPDL, RNF216, TUSC3, MAPKAPK5, SUPT5H, OBSL1, ADSL, MAP4, COX4I1, SLC3A2, PSMC1, RPL14, OTX2, CNBP, GATB, ZNF428, UXT, TRIR, ATP5MK, RPSA, NARF, HNRNPR, WBP1, TULP1, MRPL23, PRDX2, EIF2D, PREPL, KIF1B, CD81, PCBP4, LSM7, YARS1, CSTPP1, PROM1, GNAS, RACGAP1, PSMD9, STK40, OCIAD1, ACTN4, CDC16, KAT2A, ATP5IF1, CCT3, PSMC3, EIF4H, PAICS, TMEM230, GET1, MESD, SRP14, TMEM14B, HNRNPA2B1, TMEM38B, PSMD4, TSC22D4, MLF2, EIF2S3, AUP1, EIF2A, HDGF, DHRS7, NAMPT, TATDN1, POLR2F, EIF3D, PFKL, ATP5F1B, PPP1CB, KEAP1, MKNK2, TMCO1, ARPC4-TTLL3, ITGB1BP1, DALRD3, RPL3, SNRPA1, PKM, KLC4, PSAP, PPP1R7, TOMM7, NCBP2, CHMP5, POMT1, NAGK, ETF1, ZCCHC9, SNRPB, MIF, THBS4, RPS15, RALGPS2, ATP5MC2, SERBP1, GNB2, PSMB1, GTF2F1, NSL1, EIF3I, RAB5IF, SNRPF, GHITM, RPS12, GSN, TMCC2, RPS27, ZNF207, PHPT1, LAPTM4A, KPNA2, IAH1, PTP4A3, COPS6, NACA, MRPS18A, ZNF385A, SERF2, STIP1, DYNC2I2, NMRAL1, MAK, BTF3, TATDN3, NDUFB9, MAGED2, OPTN, SNX14, SERPINB6, RPS16, TMEM165, PPIA, PPWD1, EIF4G1, RPS10-NUDT3, ANKRD10, TPP2, SARAF, CFDP1, TMEM116, TPR, YBX1, RAB10, EXOC4, MAGED1, MRRF, CCNL2, RBBP7, CYRIB, EIF3L, DAZAP2, ATP5MC3, BACC1, COX7A2L, DEAF1, ARF4, JTB, NDUFA10, NFYB, SPIDR, UQCC2, RPL31, SOD1, DCTN1, COPE, VPS29, DGUOK, SPIN1, LIN37, CBX3, LGMN, CENPU, DDX41, PDS5A, DNM2, PALMD, TMEM183A, POLR2E, EIF6, FUZ, TIMM17B, PSMC5, TECR, SYNJ2BP-COX16, STMN1, EEF1B2, SLC4A2, ERI3, R3HDM4, HSPA9, IMPG2, NCAPH2, TLN1, KLC1, LYPLAL1, YIF1A, TMEM205, RPS18, ARF5, N4BP2, GBA2, OSTC, NUCB2, GSTP1, SLC25A23, PRKD3, PDE6B, NCAPG2, RPL26, FBXO34, UBL5, DDHD2, MRPL43, PSME1, SIRT2, NAE1, C12orf57, RPS2, ZC3H15, NPM1, CHKB, MAF1, PPDPF, ERCC6, PDLIM1, TMEM9, SELENOF, AP2M1, PHF19, VDAC3, LRP3, FLOT1, RUSC2, HNRNPUL1, SEPTIN7, PDHA1, PNISR, CLTA, BAX, AKR7A2, FARSB, SIVA1, YPEL3, HMGN1, COX5A, PNKD, C22orf39, SUGT1, RPL5, RPS8, PTPRA, TRPT1, CLU, WAC, CERS4, EEF1A1, NENF, COMMD6, ADK, TLK1, HLA-B, ARL6IP4, SNRNP70, SYP, ELOB, C11orf58, MED24, RPL32, DRAP1, EIF5A, SNRPD1, UQCRH, RAN, FAAP20, MTCL1, VDAC1, ENO1, NSUN2, TALDO1, FDPS, TKT, WBP2, CENPT, TMSB4X, SNF8, SIL1, ZBTB46, ATXN2L, SKA2, PCBP2, CEP164, TAB1, NT5DC2, AAAS, ARL1, IFT81, TIMM8B, LHX2, ABHD14A-ACY1, SCP2, HDLBP, RPL29, UBE2D2, PSMC4, HNRNPC, PFDN5, SRSF5, DYNC1H1, KIF22, MMAB, ACADM, SEC14L1, SLC1A7, UBA2, BEX1, NELFCD, SEPTIN2, CNOT1, RNF145, SLC25A3, PPP1R18, GUK1, CDK5RAP3, EIF3E, PSMA3, RNF181, GADD45G, WDR1, SMIM7, TNIP1, CTNNB1, TOP2B, RPL24, NPTN, SH3GLB2, C2CD3, ARHGEF25, COX7C, MTCH2, NDUFB5, OLA1, ADD1, SDHAF2, ENSA, CACTIN, GDI1, WDR26, MT1X, FANCG, LTAP1, HDAC6, ISYNA1, MRPL53, ETFA, MDK, NT5C3B, XRN2, BABAM1, COX16, HDAC5, PSMC6, TSEN54, CAPRIN1, HNRNPU, ALMS1, PSIP1, EXOSC8, PLCG1, RPN2, NOP58, M6PR, HIGD1A, SCHIP1, ATP5MG, CDC37, NLK, KRTCAP2, EIF3M, ZDHHC4, RPL36, EIF1, TAX1BP1, RPL30, STRAP, CUTA, CCT4, KLHDC3, AKT1, TUFM, RPS3A, MDH1, COX7A2, HNRNPM, EIF3B, CKB, RPL17, DENND5A, NAB2, CAMK2B, DTYMK, METAP2, SNRPG, SNW1, SNX5, ATP5MJ, RPL35A, LAMTOR5, MFF, RPL37, RABGGTB, PSMB3, ERCC1, PUF60, MORF4L2, SCYL1, SENP5, RPS27A, HIKESHI, ANXA2, UBE2M, SLC25A11, PPP1CC, MLH1, PDLIM7, NOP53, PRRC2A, MED8, SNAP47, RPL22, FKBP8, INTS10, CEP250, PSMD13, OS9, VCP, TMEM50B, MTA2, RPL39, TXNL4A, GABARAPL2, TPRKB, NDUFV3, UBA52, DDAH2, ACTR1A, TMBIM6, MXD4, MRPL33, DPP7, CSNK1A1, COX6C, LIG1, FBXO9, ANXA5, SENP6, UQCR10, OCIAD2, YWHAE, B4GALNT4, HNRNPD, DNMT1, EEF2, MCM3, SEC11A, NUBP2, ERP44, MYL6B, RPL10A, MAZ, MOB4, SSR3, RBM3, RTRAF, SUMO1, HSF1, PARK7, MZT2A, CA2, MAP2, SEC62, PFKP, SSR4, COPS5, PLXNB2, NUTF2, TPM3, AIP, KIF5B, NLE1, NDUFV1, NAA20, SF3B2, RPL18, DAP3, PUM1, HSBP1, HNRNPA1, CTSL, WDR74, DST, RPL8, RPS14, RPLP0, U2AF2, NDUFS2, DYNLRB1, MGAT4B, NCOA6, IDH3G, SNRPN, DYNLL1, RPS5, RBL2, CRX, G3BP2, XPO6, MCL1, PSME2, DLG4, PCNP, DPY30, NPDC1, NDUFB10, ACTB, ATP5ME, CFL1, GALT, ANKZF1, AK2, RBX1, RACK1, ACTR3, FDFT1, EPB41L2, TMEM59, MATR3, RPL7, CDC42, THOP1, HMGA1, MEA1, ANO2, DUT, CCDC32, PRKCSH, NME1-NME2, UCP2, PRPF3, TBC1D10B, PCNA, COMMD4, ATF6B, CIAPIN1, SELENOW, EXOSC10, FHL1, UQCRC1, TRIM28, UIMC1, NDUFA5, BCL7C, FSCN1, ZFAND5, MCM2, PBX1, AUTS2, RANGAP1, RTN4, MBD2, COX7B, QARS1, EWSR1, SF1, INTS11, ANAPC7, TINF2, FAM162A, PTGR1, CAMTA1, FIBP, PDHB, HK1, ESD, RXRG, PTGES3, STAMBP, MAPK3, NDUFS5, ISCU, PIN1, KMT2C, HSPA8, NELFE, TRMT61B, RPL9, HLA-A, BRD2, CAMLG, CALM3, SEC22B, MRPL37, FGFR1, PRMT1, PPP2R1A, HSD17B10, MRPL21, ATP1B2, MCRIP1, TPM1, NDUFS4, GAMT, MORF4L1, ZNF589, ACADVL, MEAF6, TRMT13, RPS20, MAP2K7, STK11, DAXX, SMC4, N4BP2L2, ATG12, CCT6A, MTIF3, NASP, MRPL55, RPS7, HELQ, NOL11, TUBA1B, RPL13, RRP36, VPS28, RBBP4, DEK, EIF4A1, ARPC2, BRD8, MACF1, BCAS2, QTRT1, HMGN2, RPP21, GLUD1, HNRNPL, RING1, SRRT, CFAP36, METTL26, FAM120AOS, ULK3, PAM16, ANXA6, CCNI, BZW2, DLAT, HNRNPUL2, SYNCRIP, UBC, SPTLC1, NOSIP, HM13, P4HTM, TMEM147, ZMYM2, CEP95, PFKM, SNAP25, SNRNP40, DNAJB1, HIF1A, RAB5C, RNPEP, MYBBP1A, CADM1, PKN1, HLA-C, SAE1, EVL, UBE2D3, PRCC, PQBP1, RPL7A, RAD23A, IMPDH2, SSR1, RABGEF1, ATP1A3, RSRC2, SLC41A3, TPD52, SAR1A, YTHDC1, DAZAP1, RPS4X, DMWD, APOC1, GPX4, CCDC82, C1QBP, B2M, TFDP1, EIF5, UNC119, IGSF21, PA2G4, NISCH, LSS, HNRNPK, YME1L1, RPS15A, SRSF11, PABPN1, LUC7L3, CHN1, TBCA, COPG1, VPS72, RALY, SSBP4, NDUFA11, CUEDC1, ARRB2, BAG1, HP1BP3, PTDSS2, RABEPK, EIF4E, PPP1R2, FIP1L1, CIRBP, MACROH2A1, GDI2, GNB3, GLRX3, TRA2B, LRPPRC, RPS27L, PDXK, EIF4G2, HMGB2, RNPS1, ATAD2B, TRAPPC13, MYL6, ERLEC1, REEP6, PTMS, DCTN2, PDE6H, CENPV, BEX3, P4HB, RHOA, CMSS1, CALM2, CCNB1, NARS1, NDUFV2, CCDC181, ZMYND19, PSMB7, CTSB, BLOC1S1, FH, TOMM20, ACTG1, MTFP1, RHEB, TPM4, COPZ1, TPI1, RNF8, GDAP1, VKORC1, ATP5MC1, SUMF2, SMARCA2, EIF1B, RPS21, PPM1G, RPL10, BAG6, RNASEK, RPS11, CDC42SE1, NME2, PPP1CA, VBP1, SNU13, NUP205, GLUL, RPS9, ETFDH, API5, RPL23, ACTN1, RPL36A, MSI2, RPL15, DHX15, MGST3, HIRIP3, PICALM, POLR2I, ATP5F1C, ACAP3, RPS19, FADS1, EAPP, TADA3, RWDD3, RPL11, NT5C2, C19orf53, CLTB, BSG, MAP4K4, RPL28, MTCH1, UQCRC2, SDHB, ILK, DERA, EEF1D, TRMT112, WDR83OS, HDAC3, SKP1, EIF4B, NDUFB1, R3HDM1, ZNF692, FIS1, ATP5PF, PSMA7, NFU1, PRXL2A, UFC1, CDC25B, AZI2, OGDH, RPL12, GSE1, DDX23, EIF3H, TPD52L2, CSDE1, MGMT, EIF4A3, RPS13, DLG1, YY1AP1, NME1, BBLN, PGK1, H2AZ1, RPL13A, KARS1, H2AZ2, TAOK3, BZW1, CHTOP, WNK2, SLC39A9, SMARCE1, FANCI, CD47, AKR1A1, PPIG, ST13, ENO2, UBXN1, RPL38, HMGN3, GOLGB1, PES1, PSRC1, TXN, KIFC1, USP34, ATP5PD, DVL1, RBM39, DIABLO, MED28, PCED1A, APEX1, NOP56, CTTN, RPS25, SMARCA4, CLPTM1L, POLD2, PSMB5, TMED10, SLK, SLC44A1, DDB1, ASCC1, CCDC136, LSM14A, RPL18A, APMAP, TIMM23, PRKAR1A, RNASEH2C, YWHAZ, HSPE1-MOB4, CNOT2, ATP5PO, ASB13, UHRF2, DCTN3, NAP1L1, NEDD8, UCHL1, RPL41, CCDC142, PRDX5, PCK2, MCUR1, KTN1, HSP90B1, SND1, TTC17, ADGRV1, ANKRD17, MAP2K2, SMARCB1, KATNIP, TMEM50A, NUP88, VPS54, PDCD5, ATP5MF, CFLAR, MAPKAP1, SPG7, PTOV1, STRADB, BEND7, PIH1D1, ATP5F1A, ILF3, OAZ1, MKKS, UQCRB, LRR1, PRPF8, PTPN13, RTF2, AMZ2, CALR, ROGDI, H3-3B, SSRP1, KLHDC8B, FAM50A, LLGL1, MTF2, TUBB4B, ZDHHC6, RPS24, RPS6, ODC1, SH2B1, EIF3K, PABPC1, MCM7

Column: APJCP-26-1781-s001.xlsx-TableS1-Unnamed_4
Genes (1236): SIRT2, C12orf57, SH2B1, DVL1, SSR4, PPP2R1A, MLF2, KLC1, AUTS2, MATR3, PSMD13, SPIN1, LSM7, SNRPG, RPS18, TINF2, MAP2K2, VDAC2, GALT, PSIP1, RBMX, ATP5MF, SF1, PIN1, RPL15, PITPNM1, CNBP, RPS27L, YTHDC1, USF2, ACO2, EYA2, AUP1, ATP5F1C, OGDH, NCAPG2, PRKAR1A, TOMM20, MED28, TAX1BP1, UBC, MAPKAP1, RAD23A, MORF4L2, PTMA, MCM3, BEX3, SUGT1, TRMT112, DEAF1, RPL30, YPEL5, GDI1, RSRC2, FGFR1, RNPS1, TRMT13, NEDD8-MDP1, STK40, STIP1, CD47, DALRD3, BCAS2, SPTLC1, TAB1, SLC25A11, MAP4, RPL22, DNAJC8, ARF5, BRK1, ERO1A, U2AF2, NOL7, ATXN2L, ALKBH3, ACTN1, TIMM17B, BEND7, TMEM116, OPTN, NACA, RNF8, CCDC82, CLU, PPP1R7, MTIF3, PKM, SRSF2, ALDOA, OS9, ATP5MG, POLD2, EEF1B2, PUF60, PSMC4, AKR7A2, MAP2K7, GBA2, LRPPRC, CNOT2, COPZ1, WDR26, NDUFV3, SH3GLB2, SLC4A2, TMEM98, TRIM28, DDX1, NENF, HDAC5, YY1AP1, CKB, KTN1, PET100, VCP, PDHB, RNASEH2C, NDUFA10, RPL29, MAK, RPSA, HSP90B1, TMBIM6, FKBP8, MFN2, YWHAZ, GSE1, UCHL1, RPL8, SUMO1, ACTN4, QTRT1, ANP32E, RPRD1A, FAM120AOS, SNX5, UNC13B, UQCC2, SLC44A1, EIF3B, PUM1, NFYA, LIN37, SSR1, EIF4A1, ZC3H15, CHID1, SPTAN1, VPS28, VBP1, UHRF2, ACTB, PPP1R18, AZI2, MTCH2, GTF2F1, RPL17, RAD23B, EXOSC10, DHPS, SAR1A, SRRT, RAF1, AMZ2, ANKRD10, NISCH, APLP2, DENND5A, RAB10, ANXA2, RPS2, PRPF8, PSMA7, MED8, CHMP3, PARK7, SRSF3, RPL12, CIAPIN1, DDB1, SEC11A, TMEM59, PAM16, SEC62, RPL24, MKKS, HSD17B10, TSEN54, SRSF7, PFDN5, LRP3, SRP14, R3HDM1, XRCC6, EIF2S3, MRPL9, MOB4, IDH3B, STAG2, MORF4L1, EIF4E, ATP5F1B, ACTR1A, KIF1B, EIF3F, TOMM7, METTL3, CNN3, PBX1, TADA3, NDUFS5, ATP5MK, HDAC6, NCOA6, RNASEK, MTF2, EPB41L2, DGUOK, LAS1L, RNASEH2A, MYL6B, DHX15, MXD4, NAA20, HSPA9, ZMYM2, SPG7, ASB13, PHB2, NME2, TXNL4A, H3-3B, HSPA5, AHSA1, EVL, H2AZ2, ADD1, ACAP3, PLSCR1, BAX, NUP214, CISD2, CAMLG, NT5DC2, NFYB, MRPL53, CALR, PSMA6, R3HDM4, CDC42, ZBTB46, CLK1, NME1-NME2, MRPL21, NDUFS2, ARRB2, SIL1, CENPU, MRPL43, ATP1B2, REEP6, NOP53, UBE2M, NARF, RPS15A, PDS5A, GAPDH, GPI, FAM193B, HSP90AB1, CFAP36, SHMT2, PIH1D1, PHF19, DDAH2, PDCD6IP, TECR, TMEM165, WAC, RANGAP1, MRPL55, DDX23, MKNK2, EXOC4, METAP2, PDE6B, PSME2, NLK, YARS1, OSGEPL1, RPL36A, SUPT5H, SMDT1, RBBP7, CLTA, APP, LUC7L3, LLGL1, ERP44, MGMT, LYPLAL1, USP34, GNG5, INTS11, SF3A3, MRPL23, HMGB2, COX16, RPL37, MIF, HP1BP3, BABAM1, RPL14, COA8, NARS1, TRMT2A, RPS28, MESD, RPS20, OAZ1, HLA-C, PSMD9, SEPTIN2, EXOSC8, MFF, MAP2, COMMD6, SMARCE1, STRAP, SCHIP1, PPWD1, RPN2, DYNC1H1, CPNE1, HSPB1, NCOR2, INTS10, STAMBP, WDR1, FLNA, CFL1, IWS1, DAP3, NDUFB10, TUFM, UXT, WDR83OS, HNRNPA2B1, NSA2, NOSIP, PDCD5, NXF1, FHL1, KRTCAP2, ATP5MJ, AKT1, TPI1, PKN1, EIF2A, RPL21, PGK1, MRPL37, TTC8, KIF22, SNRNP70, TMEM9, DRAP1, ETFA, HMGA1, CCT8, PRP4K, RUNDC3A, RPS8, RPLP0, SEPTIN7, RPAIN, RAB5C, MRRF, PDE6H, SEPTIN4, TCOF1, PHPT1, FBXO34, RPS25, N4BP2, RNPEP, PTPRA, TPD52L2, COX5A, NDUFV2, ARPC2, TPT1, CHN1, RPS12, OTUB1, SSR2, HSPA8, NIFK, AK2, CACTIN, TMEM14B, ISCU, OLA1, CCNI, TLN1, MRPS18A, SND1, MT1X, C2CD3, ZNF428, UBE2D3, GNAS, RPS14, ELOB, NAMPT, SSR3, RPS3A, FLOT2, LAPTM4A, DEK, MAGOHB, STUB1, NCAPH2, TMEM50A, RPL39, EIF5, EIF4B, SAT1, DDB2, ILF2, ARHGEF25, ITM2C, SMARCA2, C19orf53, ATP6V0B, LRR1, NUP88, G3BP2, SPIDR, TULP1, MAPK3, ATP1A3, DMTF1, UQCRC2, TIMM8B, CTTN, HSPE1-MOB4, SLC1A4, DIABLO, JTB, NCBP2, ATAD2B, TUSC3, PA2G4, PSAP, AKR1A1, SF3B3, ARL1, GNB2, STOML2, CAPRIN1, HSF1, VKORC1, FAM219B, WDR45, RALGPS2, ACADM, FAIM, APMAP, RACGAP1, TPP2, MCL1, WBP2, COPB2, MAP4K4, PPDPF, ADK, PCK2, MED24, RBL2, IMPG2, PSMC5, PARP6, C1QBP, RABGEF1, CDK5RAP3, EIF3L, BTF3, PSMD4, TNIP1, CCNG1, SF3B2, EIF4H, MYL6, CAMTA1, PRDX5, SMIM7, APOC1, OTX2, ANO2, DTYMK, SYVN1, PTP4A3, CCDC136, MZT2B, GADD45G, YBX1, SNAP25, RNF181, MACF1, FANCG, LDHA, SIVA1, SRSF1, SELENOW, C11orf58, SNRPN, FBXW2, DYNC2I2, PLCG1, MRPL33, GSTP1, NDUFA12, CCNB1, COASY, TRAPPC13, SNRNP40, MGAT4B, SNRPF, UBA2, RDH11, GLUD1, RPL18, RPL35A, DLG4, RPS21, PSMB7, NOP56, PES1, BEX1, ZDHHC4, HIKESHI, ERI3, IGSF21, CENPV, YPEL3, ETFDH, RBM39, PSMB5, RPL26, KLC4, UNC119, CHMP5, COPG1, TPM4, CCDC181, SAE1, RPS16, RPS6KB2, RING1, TKT, PPP1CB, SQSTM1, CBX1, PPP1CC, TPM1, APEX1, NDUFB5, MCRIP1, GLUL, TPD52, CLNS1A, PAICS, RACK1, TPM3, RPL17-C18orf32, BACC1, YIPF3, PCBP4, TFDP1, CERS4, CUTA, KATNIP, STMN1, ODC1, MCM7, EWSR1, ZNF385A, ANXA5, HMGB1, MSH6, YME1L1, DPP7, RPL36, AP2M1, ATP5PD, POLR2I, SNURF, PRRC2A, CLASRP, AIP, HNRNPD, HNRNPDL, ITGB1BP1, FH, PABPC1, NSL1, GAMT, PPIG, NDUFS1, NDUFA11, SEC14L1, CYCS, COPS3, DDX39B, UBA52, ZMYND19, TOP2B, WBP1, ACADVL, KIAA1614, SLC39A9, C22orf39, PCNP, NDUFA5, TATDN3, CDC16, CIRBP, NDUFB1, AGTPBP1, RPL37A, COX6C, PROM1, CACYBP, UBXN1, ANKRD17, ATP5MC1, DPY30, TPGS2, NAB2, ATP6V1H, KANK1, SLC25A5, EIF3E, ETF1, DDX41, MCM2, PAFAH1B3, GSTO1, PSMA2, CTSL, TIMM23, ERGIC3, SELENOH, GHITM, COMMD9, CHTOP, ARK2C, CD81, DCTN3, EIF3H, COX7B, SNF8, NDUFS7, BRD8, ACTR3, EIF2D, SLC25A3, EZH2, CYRIB, COX7A2, TRIR, NOL11, ABHD14A-ACY1, SNRPB, HNRNPK, POLR2F, PDIA3, HLA-B, KEAP1, PSME1, ENO1, SENP6, PTOV1, CLTB, CD46, ATP5IF1, P4HTM, CAMK2B, PTGES3, DNAJB1, MAGED1, HNRNPU, NLE1, FIS1, FIP1L1, NDUFS4, KIF5B, TUBB4B, VDAC1, HAUS4, ESD, BBLN, GNB1, TMED10, COPE, LAMTOR5, DDHD2, FUZ, SP3, FANCI, FDFT1, RHOT1, EIF4G1, RPS13, RRP36, ILK, FNTA, KLHDC8B, TXNL1, GARS1, AACS, RANBP9, ENO2, CCT6A, MAT2A, MEA1, FAM162A, WNK2, P4HB, ATP5MC2, PSMC3, OBSL1, RWDD3, RPL11, RPS3, CFDP1, SNW1, FAU, NIF3L1, NUCB2, EIF4A2, RPL13A, RPL7, G3BP1, DYNLL1, M6PR, EPB41, EIF3I, PSMA3, MZT2A, CUEDC1, PTPN13, RBM3, CDHR1, EIF6, IDH3G, NT5C3B, SUMF2, DELE1, PCBP2, ISYNA1, NTPCR, DAZAP1, VPS72, GATB, SERF2, RGS3, H2AZ1, HNRNPA3, MRS2, EEF1D, HNRNPUL2, CDK4, HNRNPC, RBX1, LTAP1, RAN, SMARCB1, SLK, TMEM38B, PDLIM7, HNRNPH1, HNRNPL, TRPT1, RPS5, RPS4X, NASP, PRPF3, DAZAP2, HSPD1, CNOT1, NPM1, TATDN1, CENPT, GUK1, RAB5IF, TUBA1B, ZNF692, ERLEC1, NUP205, PFKL, ATF6B, DRG1, RPL3, TTC17, DST, MGST3, CBX3, ATP5MC3, ERCC1, NUBP2, CLK3, ANXA6, PSMB1, EIF3M, ZNF589, PFKM, B2M, RBP1, RPS27A, LIG1, MPC2, RPS24, EEF2, CUEDC2, PRKCSH, GET1, RPL32, EIF4G2, UQCRC1, NME1, TMCC2, PFDN6, PSMC6, LUC7L, PICALM, OSTC, BAG6, TMCO1, SUPT7L, INTS3, HDAC3, RPL41, UQCRH, DARS1, DUT, LSS, CRX, SNX14, SCYL1, THBS4, SLC1A7, SRP9, AHI1, CST3, B4GALNT4, NPDC1, NDUFS3, COPS6, ACP1, IFT81, UQCR10, ACTG1, PCNA, RBM14-RBM4, RPS15, FIBP, GGCT, NAP1L1, RHOA, NDUFB9, VDAC3, MACROH2A1, EIF1B, HNRNPUL1, ENY2, SYP, COPS5, XRN2, DLAT, RAB6A, STRADB, RPL18A, KAT5, FBXO9, SNAP47, HNRNPM, RPL27A, MDH1, YIF1A, TMEM50B, PRKRA, UQCRQ, EIF3D, SNU13, CDC25B, NAE1, STK24, RTN1, BLOC1S1, SSRP1, MPRIP, HEXA, SERPINB6, RPL5, HINT1, RALY, PRKD3, RABGGTB, ATP5F1A, MYBBP1A, ATP5ME, RTRAF, NELFE, ZNF207, PQBP1, PLEKHB1, DNM1, TAOK3, RNF216, SDHAF2, POLR2E, RMDN1, CCT4, PNISR, DLG1, PMPCB, NUCLEOLIN, SEC22B, RUVBL2, BZW2, RUSC1, DNMT1, EAPP, ANAPC7, RPS6, TLK1, UCP2, KARS1, RHEB, EIF5A, PALMD, PFKP, KAT2A, SLC25A6, RPL9, CDC37, HIRIP3, TXN, RPP21, PABPN1, NRDC, NEDD8, MRPS33, RBBP4, COX7C, SUMO2, HDLBP, TPRKB, PHF14, GABARAPL2, MSI2, BAG1, TRA2B, NPTN, SYNCRIP, VEGFB, UIMC1, RPL23, FTH1, LGMN, TMEM205, HM13, SCP2, SSBP4, HMGN1, HLA-A, TPR, GPX4, RPL27, FAAP20, PPP1CA, CALM2, NUTF2, PSMG4, SNRPE, TMEM147, TMEM230, HIGD1A, DHRS7, PSMC1, MTFP1, ADGRV1, SF3B1, ILF3, PSMB3, SOD2, SNRPD1, MARK3, KHDRBS1, TMEM106C, DCTN1, PSMA4, SRSF11, ATP5PF, IMPDH2, AP1B1, TMSB4X, BCL7C, VPS54, SMC4, LSM14B, ZNF76, HDGF, RABEPK, TBCA, ANKZF1, RPL38, CTNNB1, MMAB, FAN1, ROGDI, CA2, OCIAD2, EIF1, ZFAND5, CEP250, TSC22D4, MTHFD2, RPL10A, UQCC5, FDPS, DNM2, MBD2, EIF4A3, UQCRB, POMT1, STK11, FARSB, SUGP2, RPL31, RUSC2, HELQ, CHKB, CCT3, AAAS, XPO6, CADM1, HMGN3, DMWD, NMRAL1, FLOT1, PPM1G, PHF1, ADSL, HIF1A, WDR74, NREP, PTMS, ASCC1, VPS29, CSTPP1, ALMS1, TBC1D10B, CMSS1, RNF145, SRSF5, NDUFC1, RGL2, NFU1, ZNF714, UBL5, KMT2C, THOP1, SOD1, HSBP1, MDK, BANF1, THYN1, DYNLRB1, GNB3, PPIA, N4BP2L2, SENP5, NAGK, QARS1, MAF1, CSDE1, RPS27, ERCC6, DDX5, GDAP1, RPS9, MTCL1, IAH1, NELFCD, CTSB, NONO, NOP58, DYNLL2, PRXL2A, PRCC, ENSA, TMEM183A, SLC41A3, SRSF6, SYNJ2BP-COX16, POLR2G, FSCN1, GOLGB1, GPX3, MCUR1, MCM5, COMMD4, PSMD2, MTA2, HNRNPR, CSNK1A1, ABHD14A, RPS11, PPP1R2, BIN1, HK1, OCIAD1, PSME3IP1, NDUFV1, PDHA1, ZCCHC9, GABARAP, COX4I1, SERBP1, RPS10-NUDT3, ARL6IP4, RPS19, NOB1, EEF1A1, RPL13, PAIP1, CEP164, ZDHHC6, PPA1, CDC42SE1, BRD2, NT5C2, UBE2D2, SKA2, ABCC5, METTL26, ATG12, RPL7A, PTDSS2, SLC25A23, YWHAE, CCDC142, DERA, PSRC1, TMPO, PNKD, RPS7, API5, ARPC4-TTLL3, NDUFS8, PLXNB2, RPL28, KIFC1, RAD51C, FADS1, LSM14A, ULK3, SDHB, HMGN2, CCDC32, TALDO1, ABHD12, KPNA2, RPL10, UBE2J1, MLH1, RTF2, ARPC4, SKP1, NSUN2, PDLIM1, CHD2, ARPC3, SLC3A2, PRDX2, FAM50A, PDXK, ATP5PO, GDI2, EXOSC9, LHX2, UBXN6, COX7A2L, BZW1, CYC1, EIF3K, RTN4, CLPTM1L, RXRG, STRBP, DAXX, SNRPA1, KLHDC3, PREPL, PRMT1, PTGR1, ARF4, CCNL2, GLRX3, MEAF6, UFC1, RNASET2, HNRNPA1, DCTN2, ST13, BSG, MAGED2, SMARCA4, MAZ, CALM3, SELENOF, AKAP8L, GSN, CEP95, TRMT61B, SARAF, CFLAR, PCED1A, MAPKAPK5, MTCH1, NRBP1, HSP90AA1

Column: APJCP-26-1781-s001.xlsx-Tables_S2-Unnamed_2
Genes (1238): POMT1, TECR, NRDC, ABCC5, MBD2, TULP1, CTSB, QARS1, YPEL5, RPS28, RPL22, AUTS2, TSC22D4, RAD23B, GBA2, UBE2M, N4BP2, OPTN, SUGT1, MARK3, RPL36, ZCCHC9, ATP5F1C, DNMT1, NDUFB10, ATP5MF, CAPRIN1, NDUFS4, EXOC4, RBM14-RBM4, PAFAH1B3, UQCRC1, KMT2C, BIN1, CD81, PDCD6IP, SDHB, SNRPF, TINF2, PHF1, FAM219B, TMBIM6, SLC4A2, PFKL, DNAJC8, CLASRP, FH, HNRNPR, TRMT13, STIP1, OBSL1, UQCRH, CFL1, PSMC3, TPRKB, HSPA5, STRAP, SUMO1, PSMB1, SRSF3, ATP6V1H, WDR45, HDLBP, PFKM, MRPL21, LUC7L3, SQSTM1, RPLP0, THYN1, BAX, ERLEC1, DCTN2, ADD1, GNAS, CUEDC2, GET1, DCTN1, RDH11, PQBP1, RTN4, RPL18A, RPL29, MPC2, SEC11A, NOP53, FLOT1, MRPL37, MRPS33, PDIA3, TPM3, CENPT, CFDP1, HAUS4, HSPA9, SF3B2, HNRNPM, HSF1, STRBP, SEC14L1, NDUFA10, SELENOF, ZNF76, POLR2G, SRSF5, RNF216, RPS21, KEAP1, PIH1D1, HNRNPD, RTF2, FGFR1, B2M, NLE1, PLXNB2, RALGPS2, MGAT4B, RPL15, RPRD1A, UBA52, PPDPF, ARRB2, NUP205, POLR2F, XPO6, DTYMK, PDCD5, CLPTM1L, MED24, UBC, DYNC1H1, AP1B1, MYL6, IWS1, TRA2B, GLUL, GAMT, HSPA8, COX7A2, G3BP1, PSMB3, EIF4G2, SIL1, KPNA2, NDUFV3, FAU, CDC37, MTCH2, SDHAF2, RNPS1, TMEM183A, ADGRV1, HNRNPUL2, CKB, SRSF1, G3BP2, SIRT2, OS9, RPN2, MTF2, DUT, DYNC2I2, EIF4A1, ZNF589, GDI2, UNC13B, MPRIP, MTIF3, FDPS, LSM14A, NFU1, UBA2, SEPTIN7, IFT81, RPL36A, MAT2A, ZNF385A, CA2, GPI, RNF145, PCBP4, PIN1, HNRNPA2B1, EEF1D, FAM193B, GOLGB1, LLGL1, ILK, ERCC1, NFYB, NAB2, MDK, REEP6, GABARAP, TRMT112, SLC1A7, RBL2, MED8, RING1, SRP9, NPTN, TIMM17B, HMGA1, RPL32, PAM16, MTCL1, METAP2, LSS, RNF8, CEP164, SKP1, PRKRA, VPS54, SMDT1, NT5C2, SOD1, COX7B, RAN, SND1, MCM5, NT5DC2, MORF4L2, EIF6, RANGAP1, STAG2, PAIP1, ATP1B2, LYPLAL1, TMEM50B, NISCH, DIABLO, AK2, CFAP36, RRP36, CAMLG, RBBP4, ASB13, PHF19, MAP4, DPY30, FIP1L1, FIS1, BANF1, SNURF, PES1, FTH1, MACROH2A1, APOC1, PSMD2, SSR4, ANP32E, DYNLL2, UBXN6, DDAH2, CHD2, SAR1A, CTTN, NIF3L1, MRS2, SSBP4, TADA3, CSTPP1, SNAP47, SELENOW, CDC25B, ETF1, HELQ, YIPF3, CDC42SE1, NDUFS7, TMEM98, CCDC32, PARP6, ZNF692, TPD52L2, SLC25A5, HNRNPH1, TMEM38B, RPS19, PROM1, GSN, TFDP1, TBC1D10B, SAE1, AHSA1, ADK, CNN3, RACK1, PHB2, RPL3, AP2M1, MIF, PSRC1, NAE1, RNF181, ATAD2B, AKR7A2, HDAC6, CCNI, TMEM165, NACA, RANBP9, PRP4K, SMARCA2, MATR3, COPS3, LSM7, ATG12, APMAP, NFYA, NDUFS3, PSMC5, BZW2, NSUN2, RMDN1, NME1, PICALM, FUZ, MAPKAPK5, CLK1, MRPS18A, PCNA, MAP2K2, KIF1B, HNRNPL, RHOT1, MAP2, ZNF207, ALMS1, KLHDC3, GNB3, UCHL1, H2AZ2, QTRT1, PTPRA, RPL35A, STAMBP, HNRNPA3, VPS72, TMCO1, HSBP1, RPL39, FDFT1, BEND7, API5, CLU, VBP1, DYNLL1, RBP1, RPL12, TBCA, SLK, GTF2F1, TUBB4B, SH3GLB2, RHEB, DAZAP1, DDHD2, DPP7, CAMTA1, NDUFB1, R3HDM1, KIF22, C11orf58, CUEDC1, LHX2, SMARCA4, PREPL, NXF1, SNRPA1, EXOSC8, SRSF2, CCNG1, TXNL1, ZMYND19, ANKZF1, EIF3M, H2AZ1, SMARCB1, AMZ2, RPSA, MESD, RPS24, FNTA, ATP5PD, MFN2, EIF5A, EIF4A2, WBP2, RBM39, DAP3, HMGN2, SF3A3, NIFK, COX4I1, NOB1, SNRPG, DDB2, RPL13A, LRPPRC, CCDC142, FLNA, UQCC2, KIAA1614, EEF2, PRCC, HNRNPUL1, R3HDM4, ACTR3, DHX15, PCNP, ATXN2L, BLOC1S1, SAT1, CALR, PDLIM7, EIF4A3, CCT6A, POLR2I, CEP95, BEX1, RPL11, DCTN3, RNASEH2C, CD46, PPP1R2, GSTO1, BCAS2, ACO2, SCYL1, AUP1, TXN, CSNK1A1, RUSC1, ERGIC3, TPR, GLUD1, SF1, EXOSC9, RABGEF1, EIF3B, MED28, PALMD, DDX5, UIMC1, TPT1, MKNK2, LRP3, ENO1, TMEM230, MRPL23, RPL28, CISD2, CNOT2, TRPT1, YTHDC1, AIP, MCM7, CCT3, PSMB5, SUGP2, CMSS1, IAH1, TPM1, ENY2, DYNLRB1, ELOB, GGCT, EPB41L2, GNB1, PRDX2, TMEM147, YME1L1, NARF, RPS16, BZW1, HNRNPK, GLRX3, DARS1, RUSC2, CCDC136, PTMS, GPX4, ARPC4, STK24, RHOA, NDUFS8, COPS5, HINT1, RPAIN, CLTA, CDK4, AACS, FKBP8, KHDRBS1, TUSC3, DERA, ATP6V0B, P4HB, CD47, IMPDH2, ANKRD10, PA2G4, NDUFA5, HSP90B1, VDAC2, RPS6KB2, MGMT, GADD45G, RBM3, EAPP, DALRD3, FLOT2, FAM50A, DMWD, TLN1, ZBTB46, COX6C, U2AF2, XRN2, TALDO1, TMEM116, HDAC5, NASP, PKN1, YBX1, SLC25A11, CACTIN, DDX41, PSMB7, UFC1, NELFE, C22orf39, H3-3B, UBL5, STMN1, KARS1, IDH3G, MOB4, RPL18, NUBP2, RPS15A, VDAC3, OCIAD1, RPS27A, P4HTM, FHL1, INTS11, RPL21, CLTB, SH2B1, THBS4, RPS6, SRP14, RPL30, NT5C3B, MEAF6, EPB41, TLK1, RTRAF, PDHB, CCT4, RPL7A, NDUFC1, FAN1, SNX14, C19orf53, FBXO34, INTS3, ARHGEF25, COX16, UHRF2, PTPN13, SLC25A3, PMPCB, MRPL33, BRK1, PDE6B, NCOR2, SNRPE, ODC1, COMMD6, USP34, PBX1, ACTG1, EIF4H, NMRAL1, VKORC1, TXNL4A, ATP5MC1, TKT, EIF3D, NUCLEOLIN, ROGDI, NDUFS2, PABPN1, YPEL3, NDUFV1, RGS3, RBX1, PUM1, ATP5MC2, RPL8, DDX23, YARS1, WDR26, EIF2S3, PFDN5, HIGD1A, NCBP2, NUTF2, TMSB4X, SIVA1, PSMA2, CCNB1, RXRG, ABHD14A, EZH2, DNM2, SCP2, SERPINB6, RNPEP, CDK5RAP3, EIF3I, PDLIM1, JTB, OAZ1, APEX1, KATNIP, SF3B3, PLCG1, PRPF8, TMEM9, OSGEPL1, RPL37, DAXX, KLHDC8B, CTNNB1, RPL17, PCK2, MRRF, RPS27L, SUPT5H, GDAP1, NDUFA12, GSE1, ATP5MG, PRKCSH, CCDC181, SUPT7L, MRPL55, MT1X, ESD, WDR83OS, HSP90AA1, IMPG2, TUBA1B, ERCC6, RPL38, TRIR, MAGED1, WNK2, ATP5ME, SPTAN1, KAT2A, UBE2D3, UQCRC2, TRMT61B, PSME1, PPP1CC, RPS2, NAMPT, KANK1, IDH3B, DLG1, ACTR1A, COX7A2L, NPM1, NDUFS5, CENPV, OTX2, COPZ1, RPS11, STK40, SEC62, TAOK3, STK11, ERO1A, HNRNPA1, ARF5, WDR74, MAK, EWSR1, RSRC2, CIRBP, STUB1, CEP250, PDE6H, NAA20, PDXK, MTCH1, GPX3, CUTA, RPS10-NUDT3, PCED1A, TAB1, ZDHHC6, NOP56, SLC25A6, POLD2, RPL24, PGK1, PRKAR1A, HMGN1, RPS14, NREP, FAM162A, CCNL2, TMEM205, DST, JPT1, SNRNP40, PRMT1, YIF1A, HSPE1-MOB4, BAG6, SERBP1, CHMP5, TMED10, CHID1, TMEM106C, SRSF7, ANXA5, CRX, UQCR10, SEC22B, NOSIP, CYRIB, COX5A, CLNS1A, MZT2A, TPI1, STOML2, RWDD3, ADSL, TMEM59, TTC8, PLEKHB1, COPE, SPG7, AHI1, TIMM23, DNAJB1, UNC119, ANO2, PSMG4, PTDSS2, TOMM7, ARK2C, COPB2, PET100, AZI2, KTN1, ACAP3, ATP5F1B, MTHFD2, TUFM, RPS27, CHN1, WBP1, MRPL43, PHF14, AGTPBP1, HIKESHI, PDS5A, CAMK2B, UQCC5, GALT, MAZ, RPL10A, RABGGTB, CDC16, PPP1R7, PTOV1, TAX1BP1, PSMD9, EIF3F, BTF3, BCL7C, MAPK3, APP, NSA2, PNKD, WAC, BRD8, NME2, MAF1, GATB, RPL10, RAB5C, RPL26, PSMC6, MRPL9, RPL14, SNX5, RPL31, APLP2, FANCG, PPWD1, NDUFV2, DENND5A, SF3B1, ATP5PO, SNAP25, CBX1, HNRNPC, TMEM14B, HDGF, RPS15, MAP2K7, ARPC4-TTLL3, ZMYM2, HK1, COPG1, COA8, MSI2, SENP6, TRIM28, CALM3, CHMP3, MACF1, RPS5, ARPC3, NARS1, CADM1, SSR1, LRR1, GNG5, ZNF428, MAGOHB, PPA1, N4BP2L2, PPP2R1A, NCOA6, MTA2, SSR2, PABPC1, CIAPIN1, NOP58, OCIAD2, MRPL53, DRAP1, PSMA7, EIF3H, GABARAPL2, USF2, SSR3, SLC25A23, ALDOA, LDHA, CDHR1, RPS9, PFKP, LGMN, IGSF21, PRPF3, SYP, ARL1, EIF3E, ATP5IF1, PPIG, ITM2C, CNOT1, HNRNPDL, FAIM, RNASEK, NEDD8, TOP2B, TPM4, STRADB, SYVN1, PSMD13, AKT1, SUMO2, RBMX, SKA2, MDH1, ZDHHC4, MCUR1, GARS1, PTGR1, NUCB2, ZC3H15, RPL37A, TATDN1, NDUFS1, ETFA, AKR1A1, MXD4, HNRNPU, BBLN, ALKBH3, EIF4B, SOD2, KRTCAP2, EIF2A, ANXA6, FBXO9, PNISR, CCDC82, VDAC1, CSDE1, EIF3L, ST13, SNRPN, MCL1, HEXA, SLC1A4, SLC41A3, RPL27, FAM120AOS, VPS29, RBBP7, ETFDH, RPL7, NLK, HLA-B, RPS12, KLC4, PPP1CB, DEAF1, DEK, MORF4L1, EVL, HIF1A, DLG4, DDX1, PRKD3, MSH6, NDUFB5, RAB5IF, DNM1, PSME3IP1, PSMA4, NAP1L1, EIF4E, ILF3, ACTN1, SERF2, NONO, DRG1, CACYBP, PRRC2A, COMMD4, HMGN3, SRRT, XRCC6, PAICS, PPM1G, RPL27A, PSME2, MMAB, ENO2, PSMA3, ISCU, ARL6IP4, B4GALNT4, LSM14B, RAD23A, RPP21, ACTB, ERP44, RUNDC3A, FAAP20, ASCC1, KIFC1, NCAPG2, HM13, VCP, CLK3, EIF3K, ANXA2, EIF2D, OLA1, TPP2, UBXN1, CST3, EIF4G1, YY1AP1, ACADVL, ABHD14A-ACY1, CENPU, RNASET2, ATP5PF, ARPC2, NELFCD, HLA-A, TNIP1, ACTN4, SLC3A2, YWHAE, SNU13, PLSCR1, PTP4A3, DHPS, COPS6, ULK3, NUP88, RGL2, SUMF2, NCAPH2, RPL17-C18orf32, BEX3, GUK1, BABAM1, UQCRQ, DHRS7, RAD51C, SLC39A9, RAB6A, ATP5F1A, WDR1, SLC44A1, ATP5MK, UXT, PDHA1, ABHD12, ITGB1BP1, NME1-NME2, GHITM, CTSL, HSPD1, BACC1, NEDD8-MDP1, NSL1, DAZAP2, SENP5, ZFAND5, KIF5B, OTUB1, PKM, VEGFB, CERS4, EYA2, FADS1, TRMT2A, ENSA, HSPB1, RPS3, SEPTIN2, TPGS2, SPTLC1, FARSB, COASY, PCBP2, ZNF714, FBXW2, LTAP1, FANCI, EEF1B2, COX7C, BRD2, RPS8, GDI1, ACP1, EIF1, RPS13, NDUFA11, PARK7, NAGK, NPDC1, PSIP1, KAT5, SP3, CALM2, SRSF6, LUC7L, PPIA, LIG1, NOL11, NOL7, MAP4K4, SSRP1, MAPKAP1, MEA1, CYC1, NDUFB9, ATF6B, TTC17, GNB2, CFLAR, RABEPK, AAAS, ARF4, HP1BP3, ACADM, GSTP1, SRSF11, TIMM8B, MCRIP1, MTFP1, NTPCR, RPL13, SNRPD1, PUF60, RPS7, RPS3A, RACGAP1, PFDN6, MCM3, METTL3, MLF2, PSMC1, SNRPB, EIF5, ERI3, RUVBL2, SMARCE1, TATDN3, PSMD4, SCHIP1, RPS25, CPNE1, UQCRB, RPL41, ALYREF, C1QBP, PSAP, HSD17B10, MZT2B, ATP1A3, HMGB2, MCM2, POLR2E, DMTF1, SARAF, OSTC, RALY, ILF2, MYBBP1A, EIF1B, PPP1CA, PSMC4, RPL5, RPL9, DLAT, CHTOP, MLH1, TSEN54, BSG, CNBP, ISYNA1, RPS18, BAG1, OGDH, MAGED2, PRDX5, ATP5MC3, AKAP8L, VPS28, ANAPC7, HMGB1, MFF, LAS1L, UBE2J1, SPIN1, DVL1, DELE1, ANKRD17, HSP90AB1, LAPTM4A, PHPT1, SNW1, INTS10, SNF8, METTL26, CCT8, PPP1R18, PITPNM1, SHMT2, UCP2, SYNCRIP, CBX3, HDAC3, CYCS, FIBP, CHKB, KLC1, TRAPPC13, YWHAZ, SEPTIN4, EEF1A1, NUP214, SYNJ2BP-COX16, MGST3, DDX39B, RPS20, THOP1, COMMD9, RPL23, RTN1, MKKS, HLA-C, NENF, SMIM7, SPIDR, SELENOH, C2CD3, PTGES3, MYL6B, SMC4, ATP5MJ, LAMTOR5, PRXL2A, SNRNP70, GAPDH, TMPO, TPD52, TOMM20, M6PR, LIN37, CDC42, RAF1, C12orf57, TMEM50A, HIRIP3, DGUOK, PSMA6, RAB10, EXOSC10, RPS4X, DDB1, PTMA, RNASEH2A, TCOF1, FSCN1, UBE2D2, TMCC2, NRBP1
